Paper: PMC11707362
Source: Rummagene, which extracts columns of genes from supplementary tables. Genes are given as human symbols even where the study used another organism, and not in the table's order.

Column: 41467_2024_55487_MOESM3_ESM.xlsx-S2-Supplementary_Data_2
Genes (1293): DHX15, UQCRC2, COLGALT1, DNAJB11, NDUFS8, SNRPB, NSUN4, COPB1, COL18A1, URI1, P3H2, TRIM4, EIF2S1, KDM1A, TUBGCP4, ABCF1, SWAP70, HSP90AB1, NCKAP1, EDARADD, FAM91A1, VPS33A, MRPL39, DOCK7, ASAP1, PKM, FCHO2, YWHAG, HAX1, SELENON, ARF3, CLPP, BCKDHA, RPS16, WTAP, CTNNA1, EXOC4, ASPH, CNP, TCEA1, MMAA, PSD3, CAPN1, YWHAB, ST8SIA5, GLUL, SPC24, SH3KBP1, PRDX3, RPS20, UQCRC1, ANXA5, KIF3A, ATP5F1C, POLDIP2, PIP5K1C, UBAP2L, DARS2, COPB2, NXT1, POLR2C, RXRA, NNT, SPARC, DEK, RNF20, LRPPRC, EIF2S2, NKIRAS2, CPSF6, ATP5MG, KPTN, SLC25A3, TRMT112, CSPG4, RAB10, ATP5F1B, ARPC2, RAP2A, NUBPL, TRIP11, RDH13, ILF2, RPSA, YARS2, COX6A1, TIMM13, ATP5ME, NARS1, NIPSNAP2, SPTAN1, DPM1, FEN1, FAM50A, CTNNBL1, CNOT7, STK10, KPNA4, GNB2, NCAM1, AASS, ERBIN, GALNT2, RAN, NDUFB4, PDIA3, SERPINH1, SDCBP, EEF1E1, SNX18, RAI14, ASTN1, NDUFS6, CPNE2, CHCHD3, SMC3, MZT2B, PPT1, SKP1, MRPL19, PFN1, FSCN1, CAPN5, GPT2, PCYOX1, RPS26, TPM3, CDC37, AK3, ERLIN2, OGFOD3, EDC4, ARMCX3, SNRNP200, RSU1, GAS7, P3H4, CTSD, CWC27, EIF3J, MED4, WDR11, RAB31, MYL6B, CCZ1B, TBK1, SCPEP1, EIF3C, SRSF9, KARS1, LIMCH1, TUBB4B, EPB41L1, SRSF3, TXLNA, SRCIN1, AHCYL2, HNRNPA1, PDHB, TRAPPC2L, PRDX5, PTPN1, SYNM, SLC39A10, AP2B1, COPZ1, TIMM50, PSPC1, MLLT11, ERLIN1, CCDC88A, ORC2, TMEM33, BCKDK, SRSF1, KCTD3, UBE2G2, DAP3, PYCR2, METAP1, PSMF1, SEH1L, ETFB, RBM10, EIF2S3, GLS, FIS1, IPO9, KPNA6, ALDH4A1, ESM1, DNAH10, MYL6, LRRC8A, IMMT, EIF4B, COMMD9, LSM12, ARF6, SPTLC1, SMAD4, IDUA, INF2, DIP2C, SMC1B, ACOT13, VPS39, DDOST, SLC4A4, TNS3, SNRPF, SLC25A4, DNAJA1, GTF2F2, VDAC3, NUCLEOLIN, AK1, SF3B1, KHDRBS1, HNRNPA2B1, LAMB2, CORO2B, HYPK, ARHGEF7, P4HB, DNAJC17, DCXR, ABI2, NCLN, THNSL1, SHOC2, DDX3X, GTF2I, COASY, UBAC2, PRKAG1, YWHAE, ECI2, CNTNAP1, NSUN2, EIF3B, FMR1, EPB41, EIF4A3, RPL11, UNC119B, YWHAZ, NDUFA10, SNU13, SMC4, RPS18, IDH3B, HTRA1, RAP1GDS1, KRT2, SBF1, IST1, OGDH, METAP2, LGALS1, EIF5A, EZR, COMT, ATP5PD, CAPNS1, MRPL46, SLC25A15, GNG10, RAD21, RPS7, HSPE1, HYOU1, CLIP2, CAND1, AGRN, RPL7A, ALDOA, BTF3, NES, NIPSNAP1, IARS1, SSR1, MTMR1, DYNC1H1, UBASH3B, NAPA, RPS12, FTL, TECR, HEXB, MAP1B, NHERF2, MRPS11, SARM1, CSE1L, TNC, OGT, OLA1, FASN, MRPS23, FBXW11, RPLP0, PFKL, MCM3, DDX6, CTTN, NDUFB10, RDX, ARHGAP21, PACSIN2, DNAJC13, DHX16, HNRNPR, SFRP2, MICOS13, HSPA9, LSM1, EPHA2, SLC25A25, SF3B3, CTNND1, NOMO3, ASCC1, SLC25A11, MCM7, FASTKD4, HNRNPUL1, SLC4A2, TK2, TRIOBP, PLEC, CAPRIN1, BCHE, TRAPPC6B, PPP1CA, IPO5, ADD1, EMC7, PBDC1, MOGS, IGF2BP1, AP3B1, ANXA2, HSDL1, KANK2, VPS45, LONP1, DCAF7, LLGL1, GGH, MYL12B, PKP4, MRPL53, MCCC2, SLIT1, ABCA3, ARPC3, STIM1, RPL4, COPE, CNOT11, ATP1A1, EHD3, EIF2B3, ACSL3, MTHFD1, DCD, KCNA5, ITGB1BP1, ACOT8, GOLGA2, CLIP3, ACTBL2, CCM2, PPFIA1, TRMT61B, ACO2, AP3S2, MRPS22, MRPL44, TPM4, DDX1, CALD1, APRT, FIBP, PEX14, PCBP1, PCDHGA9, FARP1, NUP88, FLAD1, HS2ST1, AIMP1, NT5DC3, CCT4, TUBB2B, YWHAH, PABPC1, GLUD1, GNAI2, RTRAF, SMDT1, DTD1, AFAP1L1, HK1, DNM1, SNRPD1, PARP1, GIGYF2, DNAJC8, TRIM32, COL4A1, IDH3G, MATR3, BRK1, SEPTIN9, NDUFV2, TUBB, SFPQ, CDK5RAP3, PEA15, PTPRZ1, PRPF19, PTGES2, WNK1, WASL, CORO1B, CAMK2D, HSBP1, LMF2, COL15A1, MSN, DDX39A, IGF2BP2, H3C15, TIGAR, RPL10A, ACAD9, ERC1, PRPS2, MTX1, MTM1, MCM4, ACTG1, LONP2, TJP1, PDK3, RBM3, NAA50, ACTR3, ALDH1B1, HADHA, FAT1, TRIM2, LIMS1, TCEAL4, PGK1, EMC2, OSBPL3, CAVIN1, NPRL2, SNTB2, S100A11, ACTN4, PTCD3, CLASP1, CWC15, SCRIB, CCT2, RMDN3, ECH1, FEZ2, SNRPG, SRP14, RPL34, AIDA, ADGRL1, WASF2, MAGOHB, ITPR2, NONO, PTBP1, NDUFA8, HADHB, CACYBP, CLTC, TOR1AIP1, ABHD11, RPL14, EIF4E2, PAFAH1B1, EEF1A1, MVB12B, GLG1, MRPS27, FKBP3, RRAGC, AGPAT5, PKN2, AFDN, CPNE8, PPP2R2A, GNA11, RRBP1, TSPO, BAIAP2, RPS15, USP5, RAPH1, RPL18, PPP1CB, TRAF7, GTF2F1, HLA-B, SUPV3L1, TRMT10C, IVD, AK4, MTERF4, PSMC4, RPL3, TIMMDC1, HNRNPM, MTHFD1L, HDHD5, HSP90AA1, RGS12, EIF3E, MRPS2, PON2, MYO6, TUBB6, HERC2, DNM2, CAP1, MED8, PFN2, IDH3A, SPTBN2, ADGRB2, GPNMB, DBN1, POLG2, RAC1, UBXN4, ARHGDIA, TSLIG3C, IQGAP2, LAMB1, PDP1, GSN, SRP9, ACTR1A, NDUFAF3, TSG101, VDAC1, HSD17B10, ARPC5L, LRSAM1, CHMP4B, TARS1, EIF3H, TWF2, PDHX, CCT3, YWHAQ, GART, TMEM160, MED22, PRDX1, PLCB3, PCDHGB1, TLN1, GOLPH3, USP10, DHX9, IQGAP1, CLIC4, VPS33B, MTFR1L, GCAT, HNRNPU, FUS, TFRC, PYM1, GPRIN1, RACK1, EPB41L2, EXOSC8, SLC25A22, PDCD6, EIF5, RHOT1, NUDT16L1, CKAP5, MGST3, GAPVD1, PRPF8, MATN2, MICOS10, AIFM1, AFG2B, NDUFS2, XPO1, EIF3M, MT-CO2, GSTZ1, HSDL2, TARS2, BANF1, YARS1, LDHA, ELP1, WASF1, NDUFA13, NDUFA5, LPL, SYNCRIP, SSRP1, ABCD3, C12orf57, MRPL50, ERP29, SRPRA, TLN2, AHSA1, RPL5, DBT, MED6, RHOC, METTL15, VPS18, ACAT1, RPL30, BSG, CPNE3, ENO1, AP1B1, NT5DC2, LIN7C, RFC2, MCRIP2, ARHGAP42, SEC13, ELOVL1, CBX3, POFUT1, MTREX, SUCLA2, ATP5F1D, CUTC, EMILIN2, PPFIBP1, LMNA, TOM1, TRAPPC2, RAB14, SDR39U1, RPS2, ARHGEF6, PDGFRA, KCTD10, PRKD3, BACC1, GLB1, RAB2A, SMG9, S100A6, SIPA1L1, SARS2, DCTN1, PDIA5, ATAD1, SLC25A1, VARS1, PSMD14, PAWR, GTF2IRD2B, RABL3, MRPL12, MRPS10, DIPK2A, GPX1, CCDC50, ACTR2, AP2A2, CLPX, SRPK2, SMCHD1, PRKAR2A, GAPDHS, ITPA, INTS14, LAMTOR1, TMED10, PRKDC, SF3B2, EHD1, TARDBP, LRCH4, TRIM3, RBM25, MRPS6, TAF15, GLYR1, HSPA1A, ATP2A2, TUBB3, EIF3L, PAK2, PRPF31, TOMM7, PHB2, SLC25A6, IARS2, EXOC2, BUB3, EARS2, RUVBL2, COQ5, HIP1R, SLC27A1, FKBP15, OPA1, FLOT2, RAB5A, FIBIN, PECR, EIF3G, MESD, DR1, ITPRID2, NUBP1, TOR1A, EXOSC4, RPA3, APP, ATP5PB, CAMSAP2, S100A16, IKBIP, TENM2, PFKM, CCDC124, PARVA, RPLP1, RAP1B, NME4, VAV2, SUCLG1, VPS35L, SMC1A, UBXN1, MMS19, HSP90B1, WDR1, PAFAH1B2, UFL1, PPIA, UBE2N, RASA3, CFL1, RTCB, HIP1, PACSIN3, TBC1D8, BLTP1, STX17, CAMK2B, SDF4, CACNB3, MAP1S, CTSB, GAA, VWA8, PLOD3, PRKAB1, SLC39A7, COXFA4, NSF, MAPK1, PFKP, NT5E, RPN2, FAF2, TMOD2, SLC25A5, COX7A2, TMTC3, FMNL2, FGF1, RPN1, PGAM5, RNF40, DDX39B, VPS16, DNAJC10, USP6NL, KANK1, RPS28, CAPZA2, MYH10, EIF3I, ATP5PO, PICALM, CNPY4, EEF2, PLOD1, G3BP2, RAB1B, PTPN12, MYH14, NPRL3, IMPDH2, RPS5, GLRX3, HSPA8, CCT6A, CDH2, CTSA, NDUFS1, PUF60, OSBP, MTX2, GET3, STXBP1, CAPZA1, ANXA1, SVIL, DSTN, EIF3D, SHMT2, MTIF2, YES1, GOSR2, MANF, KRT10, PCDHGC3, TUBB4A, NELFE, SARNP, UTRN, EPRS1, PIGK, SF3B6, PLXNB2, ABI1, COPS2, KIAA1671, NCDN, LARP4B, PLCB1, TRAP1, PPP1R7, ALDH2, PCDHGB7, MIOS, GYS1, AHNAK, PYCR1, BAG6, FLNA, SORT1, APEX1, WDR82, TIMM17A, CS, SEPTIN10, CNOT2, SEC22B, TMPO, CDC42, OXNAD1, ATP5F1A, PDCD6IP, FARSA, DECR1, DLD, MACF1, MFGE8, TCP1, DYNC1I2, SIRT2, MRPL41, LRCH3, VDAC2, PDIA6, PPP1R9B, HSPA5, DNAJB1, ARPC5, UBE2D3, TUBG1, CCDC47, NTPCR, SCCPDH, HDLBP, RPP14, DDB1, RPS10, RHOA, SFXN5, CYFIP1, HECTD4, C2CD5, ILK, AKAP1, PA2G4, CHP1, UQCRH, NAXD, LRRC47, OAT, SFXN1, GCDH, CLU, TOMM20, GNAS, AMZ1, DDX5, ACTB, TUFM, COQ8B, TOMM40, RNF2, HADH, PPIB, KLC1, C1QBP, ITM2C, AIMP2, RCN2, SLC25A12, UBB, VCL, UBP1, PI4KA, TRAPPC4, SSR4, MYO1C, GRSF1, KPNB1, ACTC1, CKAP4, LOXL3, MTPAP, TPM1, TUBA1B, CKB, LURAP1, VAC14, OSBPL9, LRRFIP1, FERMT2, ETFA, CAPZB, VARS2, CTNNB1, S100A13, AP3S1, PXDN, RPA2, SNRPD3, HOMER3, DDX19A, DOCK1, TTYH3, PREX1, RAB7A, KIF3B, ISOC2, PSME3, CARS2, ANKHD1, CDC42BPB, COX11, FLOT1, RIMS4, MRPS25, C1QTNF5, CLPB, XRCC6, EHD2, BCAS2, SF3A1, TSC22D1, CORO7, FLII, EXOSC2, ATPAF2, SELENOF, RPS17, COL20A1, MRM3, CSNK2A1, KRT1, ARPC4, PTX3, ELMO2, WASHC3, RARS1, EIF4G2, SMC2, TMOD1, PTPRF, NUDT21, NDUFA1, ARHGAP17, NDUFV1, CDK6, SUB1, COL12A1, FXR2, SNRPE, RAB9A, ATAD3B, RUFY3, MECR, MAGI2, PPP1CC, EEF1B2, ACADVL, CANX, YME1L1, UQCRFS1, MTMR2, COL5A1, TRIM9, TIMM8A, GIT2, H2AC4, SEPTIN11, LAMC1, BTF3L4, S100A10, NUP93, GCN1, SEPTIN8, SLC25A24, DCTN2, HNRNPC, SAMM50, LRP1, CCT5, TENM3, LARS1, CRAT, P4HA1, MTHFD2, BICD1, VPS53, ACSF2, H2BC12, CDK1, MICU2, WASHC5, PLD3, COMMD1, CFL2, PHGDH, CTSC, EIF3A, RECQL, SLC1A3, TOMM22, COG8, EIF4G1, DNAJA2, ANGPTL2, HYCC1, NF2, DNAJC19, ZC3H15, NPM1, RPS19, DLAT, AP3D1, ARPC1A, RPL6, PDK1, IPO7, DOCK6, EIF2AK2, GPC2, MAP4K4, WASF3, TTC7B, MSI1, LYPLA2, CIRBP, HSPB1, SNTB1, SEPTIN7, SRP54, TUBA1A, CNN3, NDUFS3, MDH2, ACADM, KCND2, MTOR, MTIF3, NCK2, FKBP8, ALDH18A1, PPP1R12A, SURF1, PPP2R1A, PCBP2, DNAJC11, ECSIT, MZT1, SF3A3, SRGAP2, DPYSL2, EIF3F, UQCR11, HNRNPK, FXR1, G3BP1, MRM1, FDXR, ATP1A2, PLOD2, AARS2, CTSL, NMT1, EEF1D, APPL1, APLP2, MYH9, ERBB3, S100B, UMPS, GAPDH, APBB1, SLC25A40, PPP2R5E, TFCP2, RPL10, SSBP1, EIF3K, SPTBN1, GPSM1, DDRGK1, SDHA, PGAM1, PIK3C3, EXOC1, AHCYL1, PSMD7, HNRNPL, CELSR2, RPS8, XRCC5, FREM2, SRRT, AP2S1, PHB1, UCHL1, RPL12, RPLP2, ATAD3A, RAB5C, HNRNPF, NDFIP1, TREX1, ITIH3, SPG7, IDH2, RUVBL1, WDR5, UACA, GPX7, H4C1, MED18, PHLPP1, GNA13, DHDDS, ALDH6A1, NPM3, EIF4A1, ARCN1, SFXN3, PGLS, DYNLT1, ASAP3, H3C1, NDUFA2, SACM1L, TRAPPC3, MRPL40, HNRNPUL2, EEF1G, RPL28, CSTB, DARS1, MRPS35, PSMC2, STMN1, UBA1, RPS3A, EIF1AY, GUF1, CRYAB, VIM, EXOC3, GANAB, NDE1, DNAJA3, CYC1, NACA, ELMO1, ZFYVE28, ACAD10, PSMC6, AP2A1, ADGRL2, RPS21, CCT8, RPL9, MTMR10, SEC23A, TMEM132A, PNPLA6, TMEM11, PDHA1, TSLIG3B, MCTS1, ARMC7, EIF5B, HNRNPH1, SEC61G, INTS13, MAP1A, HIGD2A, CNOT9, ARSK, KIFAP3, ARHGAP1, MTDH, TIMM23, ALG2, TIMM44, EXOSC6, MTHFD2L, HSPD1, EHD4, PMVK, TPP1, RAB13, MICU1, MAP2K1, VCAN, ALB, HLA-A, EPS8, CALM1, MRPL1, RPS3, ACOT7, DOCK10, TIMM8B, KRT9, REPS1, WDR48, GNAI1, NIBAN2, IL1RAP, PPP1R12C, FOXRED1, MALSU1, LZTS1, CARD19, STK24, STOML2, VPS37B, ARPC1B, PDLIM4, HSD17B4, MAPRE1, SURF4, SUPT16H, PSMD1, ATG101, DLG1, DPY30, TMEM126A, LACTB, HDGF, SBF2, CCDC85C, PSMD2
